Paper: PMC10835874 (part 2 of 3)
Gene lists read by software from the paper's tables and supplementary files (Rummagene). Names were converted to human gene symbols, whatever the organism studied; row order is not kept.

Column: 10020_2024_789_MOESM2_ESM.xls-Table_S13-Unnamed_1; 10020_2024_789_MOESM2_ESM.xls-Table_S13-Unnamed_2
Genes (268): HAX1, DUSP4, CDKN3, SLC24A3, VASN, SMC4, QPRT, NUF2, ISYNA1, DNASE2, GNPTAB, ADI1, KIF14, ADAMTS6, WEE1, LBH, AKAP6, FAR2, CDH17, RNASEH2A, KIT, CLDN4, CHRNA2, COX17, ERP27, COL1A1, GAS6, ANKRD13A, GAS2L3, GTSE1, NPY, FCRL6, IL4I1, HELLS, PAGE4, GJB1, EPHB4, TWIST1, OASL, HDAC9, SRD5A2, MT1H, TMEM256, TMEFF2, RAB27B, CLSPN, SDC4, PLAU, CEP55, ELK3, ITGAM, COL8A1, TAGLN2, FMO5, HDAC7, C7, LURAP1L, SLC30A2, KIF11, SERPINB6, PTPN12, UBE2T, PLCE1, FCGR2B, UNC93B1, FBXO25, ACP3, CCNB2, ATP1B1, TNFSF13B, RAD51AP1, VCAN, PM20D2, OAS2, ERN2, AMIGO2, THYN1, TMEM43, COL3A1, KRT19, CRYL1, KIF23, HOXB7, RRAD, OGN, E2F8, CDC45, PLEKHA5, PRC1, NUDT10, OLR1, NUSAP1, PTRHD1, CDC37, KLK2, LTBP1, PLK1, TNFRSF12A, OPTN, ANLN, PTK2, CSF2RB, IL32, CAPN6, HJURP, SACK1D, TACC3, OR51E2, CTSZ, CENPE, TMPRSS4, IFNAR2, RACGAP1, WNT7B, SLC30A4, ACTN4, RCN3, CHST15, LY86, CCNA2, FOXM1, GRAMD1A, IFI27, LMNB2, CKAP2L, PDPN, ADM, KIF15, IFI44L, SLC45A3, MXRA8, PRKCD, ALDH6A1, SPAG5, RUNX1, SCP2, KIF2C, PBK, CDT1, GREB1, INHBA, RMI2, PBX4, SFRP2, CDC20, E2F2, DPP4, RDH11, CP, ADAP2, TIMP1, IFI6, PADI2, SCN7A, ZNF704, ELOVL7, H2BC5, PARPBP, OIP5, MELK, THBS2, SLC27A2, CIT, NAAA, CASP10, HLF, ALDH1A2, MKI67, EGLN3, TOP2A, PLK4, ATP1A2, ALDH1A3, LAPTM4B, SKAP1, FOLH1, ADAMTS2, CCDC107, KLK4, SDC1, ZNF511, CIITA, AKR1C3, PPM1L, RECQL4, STC2, FEN1, ANTXR1, MYBL2, DTL, ASPM, EZH2, PLEKHO2, NCAPG2, OSBPL10, CTNNBL1, POLQ, IGF1, NRP2, MESP1, NCOA7, HGD, CTSA, IL2RA, TPX2, LCN2, SPARC, PDZRN4, CAPN2, HOXB6, MT1M, AEBP1, CENPF, BGN, TRPM8, PAK1, PRR11, EPHX2, ARRDC2, CCDC92, LYSET, GAL3ST4, KIF4A, ADH5, CDCA2, ASTN2, RHOH, B4GALT5, SCNN1A, CTSW, SPC24, PAX5, ACSL3, STK38, ZFP36L1, ZSWIM4, IQGAP3, MECOM, ITGA11, ECT2, E2F1, ARG2, IFIT3, PLXNB1, KLK3, BUB1B, FAM13C, MDK, CLSTN3, TACR1, CAMK1, LIFR, CPE, AFF3, MUC1, PDE3A, CCDC178, OCLN, CDCA5, GPRC5A, GABARAPL2, TRIM36, TMPO, TYMS, CRACDL, CRIP2, PHYHD1, CD86

Column: 10020_2024_789_MOESM2_ESM.xls-Table_S14-Unnamed_1
Genes (549): TREM2, INSR, PI3, CLDN4, MFAP5, S1PR5, LDB2, RNF152, CLDN1, LDB3, CFP, RNASE1, HIGD1B, LSM4, KRT13, ITM2A, APOC1, FILIP1L, MYH11, PRF1, CXCL1, COL6A3, C3, SRPX, SCARA5, HLA-DQA1, SPRY1, HLA-E, CRYAB, MYOCD, HLA-DRA, TREM1, TPSD1, MXRA5, GZMM, CRTAM, PALMD, TXK, ACTG2, LYPD3, BTK, MMRN1, COL8A1, C19orf33, PODN, CD69, PLCE1, PRRX1, ELK3, SCN7A, ENG, SLC11A1, KLRF1, MMP7, ITGA7, CNTN1, KIF2C, PTGDS, CCL23, SDC4, SLCO2A1, PLN, BGN, RERGL, FBLN1, CHI3L1, SLC18A2, SOD2, GRAP2, HLA-DQB1, SFN, SLC30A4, COL7A1, GPR65, ELF3, SORD, PODXL, SMC4, MS4A4A, SERPINF1, KDR, TRIM29, APOBEC3A, MESP1, LGALS3BP, CENPW, RAB37, LMO2, HEG1, CLDN5, KIF23, STAB1, IL1RN, CTSB, MOXD1, S1PR1, BCL2A1, CCL20, EPS8, TRIM63, AQP9, COL3A1, NUAK1, KCTD12, GATA2, PILRA, COL1A2, KANK3, SEMA3G, DAB2, XCL2, PAGE4, CTSK, FOLR2, KLRG1, MAOB, SERPINB3, EMILIN1, PAMR1, CEP55, CD163, SYNM, S100A12, CDKN3, CNN1, FBN1, CALD1, IL33, COL17A1, COL14A1, RCAN2, CX3CR1, KRT23, PID1, CMA1, FOLH1, SFRP2, LTF, FHL5, MS4A2, TCF21, KLK2, C1R, SLC45A3, COL1A1, GCSAML, CYP1B1, DHRS9, RARRES1, IGF2, LAT, LRP1, PCOLCE2, NOSTRIN, LCN2, DDR2, HPGD, FBLN5, FCRL1, PTTG1, TP63, SERPING1, HLA-DPB1, CSRP2, CD79B, TM4SF18, PTGS1, PLTP, EPHA7, H4C3, CTLA4, PDE5A, CENPF, EFEMP2, HSPG2, CFI, IL33R, ALOX15B, MUC4, PRELP, IGFBP6, ANLN, STC1, HPGDS, PLVAP, RASL12, SLC14A1, PLAUR, NHERF2, ROBO4, FOXM1, ASPM, COL18A1, CYGB, COL15A1, ABCA8, DIPK2B, IFNG, LTBP4, CKS2, NKG7, DLL4, MYLK, ZWINT, PDE3A, EFHD1, EPHA3, SPON2, C1S, KLF5, PLAT, RGS13, KPNA2, MMP2, IGLL5, TSPAN7, MAP1B, GIMAP4, GASK1B, RGS5, SERPINB2, FCGR3A, ENPP2, DKK3, LIPA, KRT14, MT1H, CD34, CCNB2, TGFBR2, CXCL14, WFDC1, DCN, RPA3, PDZK1IP1, CALM3, SELP, CYYR1, COL16A1, ACSL4, C5AR1, S100A9, TNFAIP2, MS4A1, C1QC, ATP1B1, WFDC2, NTN4, MFAP4, PPP1R12B, TMEM88, OLR1, SCUBE2, SPDEF, FGFR1, GZMB, ERG, MT1A, AEBP1, CD247, CD14, MSR1, DMD, CDH11, MECOM, MYL9, ZNF683, SPOCK3, LY6D, POU2AF1, CENPM, CP, PKIB, ACTA2, RHOV, FBLN2, DPT, PLAC9, NOTCH3, THBS2, SAA2, VEGFC, TPM2, CD8B, ABCG2, GZMK, IRAG1, CALB2, CYP4B1, MAFB, TNFRSF1B, CHRDL1, ADAMTS6, NOTCH4, VWA5A, RARRES2, OLFM1, SERPINB5, SMOC1, HTRA3, RASL11A, CD300E, PPIA, FRZB, BANK1, KLK4, CSF3R, APOD, UBE2T, LXN, TNFAIP6, SDC1, CDK15, CCNB1, RAMP2, TESPA1, GJC1, FMOD, GJA5, PCDH17, KRT17, IGF1, MMRN2, MSRB3, ATP1A2, COL6A1, KLRD1, TPSAB1, CD74, LGALS1, ADCY3, PTPRB, SUSD5, IFI6, PI16, CPA3, FPR1, S100A14, SAA1, CD8A, AQP3, GAS1, COL5A2, ITGA6, C11orf96, LTBP2, ICOS, SIGLEC6, AOC3, CPE, MCAM, CXCR5, TPPP3, RBP4, P2RX1, VWF, TPM1, SLC40A1, EHD4, IL18R1, NAMPT, FLNA, HSD11B1, LIF, COXFA4L2, APOE, CST7, CDH6, THBD, HLA-DRB1, CASQ2, SPP1, SYNPO2, FGR, HSPB6, LUM, TINAGL1, CCDC80, CXCL17, FHL1, MS4A7, SERPINE2, COMP, CAP2, GPM6A, IGFBP5, HDC, CD79A, NTRK2, SLIT3, ICAM2, CLMP, LGI4, KANK2, OGN, VPREB3, SCIN, FCER1A, AURKB, S100A8, ADRA2A, PDLIM3, ALDH1A1, CD207, ARHGAP24, SCGB3A1, RAMP3, SERPINA1, GZMH, SFRP4, SCRG1, LYZ, COX4I2, LTB, IL7R, EREG, CLEC14A, PDGFRA, KIT, PCP4, THSD7A, EGFL7, FLRT3, KLK3, TK1, SOX18, CCL14, JAG2, PDGFRB, VWA1, FLT1, LMOD1, OLFML3, TNFRSF13C, TMEFF2, LAMA2, ADCY4, C1QTNF1, FGF7, ACP3, C7, GINS2, NFASC, SPON1, EFNB2, FILIP1, PCDH18, ABCB1, STEAP2, KRT4, CADPS, CD1E, SLIT2, RAC2, CDK1, GNG11, FCRLA, CCL3, GGCT, COL6A2, CXCL6, PPP1R14A, SELL, PRC1, TBX2, H2AZ2, NRIP2, HEY1, SELE, KCNAB1, FAM167B, GNLY, PIGR, PLLP, FCN1, G0S2, TNFRSF13B, COL5A1, MATK, FGFBP2, THBS4, SLCO2B1, SOX17, SPOCK2, MZB1, GZMA, SRGN, STMN1, DSC3, DERL3, GPR34, MFGE8, SSPN, NR2F1, CYBRD1, ISLR, CTSG, CALCRL, CCL18, PCSK5, HYAL2, CLIC3, MXRA8, TGFBR3, TAGLN, TIMP1, GIMAP7, CTSW, C1QB, CLEC10A, F3, TACSTD2, NEXN, JAM2, MRC2, FCRL5, CD93, C1QA, RRAD, DIO2, MGP, LSAMP, GSN, ARL15, MXD1, SLPI, EMCN, CLEC4E, LILRB2, CCL5, SH3BP5, SRD5A2, CSPG4, LTBP1, NKX3-1, GPRC5A, PCOLCE, TNS1, DTYMK, HMGN2, DES, LIFR, HCST, CTSS, IL1B, PTN, CD1C, GJA4, NUSAP1

Column: 10020_2024_789_MOESM2_ESM.xls-Table_S15-Unnamed_1
Genes (34): CNTNAP2, PAK1IP1, TRPM4, AFF3, MYBPC1, PI15, H2AC6, SORD, GOLM1, GREB1, TSPAN8, HPGD, MT1F, GMNN, MIPEP, WFDC2, TRPM8, RCAN3, TFF3, FABP5, MRPL53, ALDH3A2, CRYAB, COXFA4L3, HMGCS2, PDK4, FAM135A, SFN, ST6GAL1, PRAC1, PEBP4, GNG4, VEGFA, SLC22A3

Column: 10020_2024_789_MOESM2_ESM.xls-Table_S16-Unnamed_1
Genes (475): FAM13A, DPYSL3, FLAD1, FXR1, H4C3, GPX3, ERBIN, PTN, CDK5RAP2, CA9, SKA1, DYNC2I2, RFC5, NR4A3, RRM2, PMP22, KLF10, KNTC1, ASPM, OIP5, CASP7, CDK4, CENPA, FOXM1, DPT, TOP2A, RMI2, CCNA2, CAV2, CSE1L, BUB1, TIMP3, NR2C1, CXCL14, IRF2BP2, CXCL1, MCM4, FDPS, ILK, PPP1R12A, PLOD2, TPM1, LASP1, LGALS3, TUBA1B, FOSL2, EIF2D, ACOT7, ORC6, MCM10, MGP, CCK, TCERG1, PBX1, APOBEC3B, JUNB, BTG2, PLCXD1, DTL, CCNB2, GTSE1, PRC1, ONECUT2, VTI1B, COL1A2, CENPK, SLC25A19, ATP2B4, KNL1, MCL1, EPHB6, GART, RBPMS, EZH2, ITGA5, MSN, CENPF, AZGP1, FAM13C, ANO7, CDKN1A, UBE2I, CTSG, RAD51, PDLIM1, CCNF, PROX1, ITM2A, NCKAP1L, NTHL1, MAPK9, CEP85, CCNE2, CASP2, PCP4, CLU, CRISPLD2, KRT80, ANPEP, POLE2, CNN1, PAXX, PABPC1L, GSTM2, HILPDA, CLIC4, LIG1, MED4, ACTA1, WRAP73, CARHSP1, SLC38A1, ATF3, NDE1, RBL1, SYNM, FSCN1, CDCA4, CHEK1, SORBS1, SGO2, SIK1, TNS1, H2BC8, MAP2K4, CRYAB, SOCS3, ZFP36, SFRP4, LMNB1, KLF6, AATF, UBE2T, SKP2, MCM7, SHMT2, STIP1, BUB1B, CCND1, AURKA, LMOD1, BGN, LPAR3, CEP135, EXO1, CNTN4, SLPI, S1PR4, CSRNP1, SNAI2, MELK, MKI67, H1-2, DES, TACC3, EXOSC10, IQGAP3, NAV1, HSD17B10, UBE2C, TBC1D31, MAD2L1, GGH, KIF26A, NCAPG, PPP1R3E, TMPO, EGR2, PRKG1, MEST, CD38, STAG1, UBA2, DPP4, PPM1G, MCM6, E2F8, EPPK1, TK1, FST, MCM2, REPS2, TUBA1C, KHDRBS3, CDKN2A, VCAN, SPRR1A, POLQ, COL8A1, FOSB, GAS2L3, MYL9, CEP55, AURKB, GPI, GLB1L3, CDT1, KIF2C, SMAD4, PDK4, AP1S2, RACGAP1, TPX2, SERPINA3, ANLN, SLC2A14, TYMS, IL17RB, KIF4A, PTGER3, NUP210, SFRP2, AGO2, COL15A1, PPP1R15A, ACTA2, FEN1, SEC14L1, SPC25, MARCHF5, PPFIA4, CDC6, NCAPD3, DYM, RLN1, LMNB2, ESPL1, CFH, CDCA7, ACKR1, CABLES2, ACTG2, MYO19, DEPDC1B, RAD54L, CDC42EP3, DNMT1, SACM1L, HES6, RRM1, MXI1, FBXO5, EGR3, DLGAP5, YEATS2, WASHC5, SLC44A1, B2M, GMPS, KIF14, CDK1, ENO1, FLNA, SPAG11B, WNT5A, STC2, GSN, HMGB2, SYNPO2, ADAMTS4, COL10A1, ASPN, TXNIP, PAK1IP1, CDCA8, RFC4, SLBP, SULF1, UHRF1, PTTG1, PSMB7, CDH11, SLC2A3, SPART, ETS2, SGO1, PTEN, TTK, SMARCC2, KLK2, EPAS1, FLNC, YARS1, VCL, TRAF3IP2, PRSS8, CSK, BHLHE40, FGFR1, CENPU, ACTN1, SELE, THBS2, ZWILCH, MS4A6A, MYBL2, TRIT1, PARP2, ZNF367, RUVBL1, PBRM1, DNMT3B, SERPING1, E2F2, RAB40C, CDC37L1, SVIL, POLA2, NEXN, CEP78, RCCD1, FANCB, ZNF706, CDKAL1, RCC2, STOM, MMP23B, CCN1, TRIP13, COL3A1, KPNA2, RNASEH2A, REG3A, TIPARP, MEMO1, RHOB, HGD, SPARC, MYBPC1, RAN, GTPBP2, ALAS1, NOX4, TAF2, CRIP2, KRT17, XPO1, ECT2, SOCS2, CENPE, TJP2, ARHGEF39, CYRIB, ATAD2, MYLK, C7, SUZ12, SPAG5, COXFA4L2, TGFB1I1, MSH2, RAD21, COMP, CALD1, RAB27A, TGFBR3, CNKSR3, CDCA3, ELOC, BIRC2, SIRT1, SRSF3, ALCAM, PRIM1, NEK2, MND1, SRD5A2, PLPP3, LIF, CDKN3, MECP2, CDC25C, SSBP1, LZTFL1, PFKFB4, SCRIB, CSRP1, MYH11, HOXC6, PCLAF, CENPM, DDX11, SMC4, ITGB2, ASF1B, PALLD, TIMELESS, YWHAZ, CSTF2, CELSR3, SLC22A3, CCDC88C, SLC15A2, FERMT2, MTFR2, FMOD, PRKDC, ANK2, CDCA5, CDK10, STMN1, EGR1, CHRNA2, GPR19, USP22, TRIM28, OCLN, FAF1, HMMR, KCNMA1, NUP62CL, ACADL, PBK, FBP1, NUF2, THBS1, UBN1, MT2A, CXCL12, UTP23, LBH, GREB1, RNF19A, NUSAP1, CMSS1, CAT, IFT57, GINS2, SNCA, SPDL1, WDR54, SPP1, YY1, PARP1, KIF11, NR4A1, SRGAP2, RALA, PROK1, GEM, IGF1, PLK4, GSTP1, STAT5B, PLP2, MSMB, CDC25B, CTSH, JAM3, NUP62, PLK1, IGFBP3, RAD51AP1, MOXD1, NFE2L2, SOX4, NDC1, FRZB, BIRC5, KIF20A, COL1A1, CCNB1, MAD2L2, DLGAP1, MAPKAPK3, CTHRC1, NUP155, WNT2, CDC20, FANCA, ITPR1, KLK3, FBLN1, TPM2, AFF3

Column: 10020_2024_789_MOESM2_ESM.xls-Table_S16-Unnamed_3
Genes (476): CEP78, BHLHE40, HGD, PRKDC, PROX1, FBLN1, CEP55, GTSE1, MYO19, CNKSR3, CENPA, MYBPC1, EGR3, RNASEH2A, NUSAP1, GPI, COL1A2, BIRC5, GMPS, SRD5A2, TMPO, RAD54L, YWHAZ, CDH11, IQGAP3, ASPN, CDK10, CENPF, ORC6, NCKAP1L, PRC1, SUZ12, FANCB, PPM1G, SLC38A1, MCM7, SGO2, CAT, CSE1L, ACTA2, ACTG2, AZGP1, CCDC88C, E2F2, LIF, SYNPO2, CASP7, LPAR3, ACOT7, PCP4, ITGB2, CARHSP1, EPPK1, RCCD1, CDKN1A, MCM4, FEN1, RBL1, FXR1, SACM1L, KLF6, RAN, TACC3, SKA1, CABLES2, FBXO5, ATF3, TRIT1, FMOD, ELOC, TCERG1, IRF2BP2, OCLN, KRT80, FLNC, CRIP2, PFKFB4, SMARCC2, EXO1, CDC37L1, SMC4, SYNM, NR4A1, CMSS1, UTP23, CDKN2A, FRZB, PBRM1, CSTF2, HMGB2, CENPE, WNT5A, RNF19A, ENO1, TNS1, PSMB7, GEM, NUP62CL, SFRP4, E2F8, ALCAM, GREB1, SLC25A19, ITPR1, COL10A1, RAB40C, FANCA, SLC22A3, KLK2, DNMT3B, NR4A3, FGFR1, FLAD1, SLBP, WDR54, CEP85, MS4A6A, ATAD2, CYRIB, TIPARP, RAB27A, MAP2K4, DEPDC1B, CDCA8, SPDL1, PMP22, SVIL, TXNIP, CDC20, MCM6, SORBS1, RMI2, MYL9, TGFB1I1, IGFBP3, LIG1, PPP1R3E, UHRF1, RALA, SLPI, CSK, DPYSL3, NR2C1, DPP4, EIF2D, CNTN4, CDC25C, SFRP2, TK1, SULF1, YARS1, RBPMS, EZH2, PTTG1, EPHB6, DLGAP5, ONECUT2, UBE2C, RAD51, SERPINA3, XPO1, FBP1, POLE2, MEST, MEMO1, NEK2, TPX2, DYNC2I2, PPFIA4, CDT1, COL15A1, FAF1, FSCN1, PTN, STC2, CDK4, SRSF3, RAD51AP1, ACADL, NUP155, POLA2, CDK5RAP2, KIF26A, PLCXD1, TBC1D31, NUP62, FDPS, CSRP1, GPR19, AATF, RFC4, ANK2, NOX4, FST, COXFA4L2, CFH, KLF10, RRM1, DNMT1, ANO7, IL17RB, ITM2A, COL3A1, HSD17B10, MSH2, PCLAF, NUP210, TRIM28, GPX3, FOSL2, SGO1, CLU, PRIM1, FOSB, SOD2, ASPM, CDCA3, SLC2A3, PARP1, LZTFL1, FLNA, THBS1, PABPC1L, AURKA, CCK, ZFP36, NFE2L2, CRISPLD2, REG3A, CDK1, ACTN1, ITGA5, LMNB1, CD38, TOP2A, FERMT2, SERPING1, ARHGEF39, YEATS2, MTFR2, MSMB, B2M, CDKAL1, VTI1B, TPM2, MMP23B, SPAG11B, MELK, CENPK, RHOB, STIP1, BTG2, SOX4, VCAN, PDLIM1, JAM3, COL1A1, ADAMTS4, HILPDA, S1PR4, SEC14L1, ESPL1, PAXX, STOM, STAG1, RCC2, DPT, MAD2L2, GGH, KIF11, BUB1, CSRNP1, GAS2L3, KNL1, MSN, STAT5B, DES, NCAPD3, AURKB, COL8A1, ACTA1, KHDRBS3, SHMT2, UBE2T, MYBL2, CHEK1, POLQ, PRKG1, FOXM1, LMNB2, CNN1, TRIP13, NUF2, PTEN, CHRNA2, KLK3, AGO2, NTHL1, CTHRC1, UBE2I, SPAG5, SMAD4, SCRIB, ANLN, SLC15A2, TIMELESS, CXCL12, TJP2, RFC5, CXCL14, CCNB2, MGP, SIRT1, REPS2, CDCA7, IGF1, YY1, BGN, ERBIN, CXCL1, RACGAP1, GINS2, EGR1, PBX1, CDCA4, CTSG, RRM2, SPRR1A, CDC25B, PLPP3, ATP2B4, SIK1, VCL, C7, SLC44A1, RAD21, TUBA1C, UBA2, ASF1B, CDC6, JUNB, SPC25, CDCA5, PPP1R12A, OIP5, EPAS1, SPART, KNTC1, DDX11, GSN, FAM13A, MND1, LASP1, KRT17, IFT57, MXI1, COMP, SSBP1, PBK, GART, GSTP1, SNCA, ETS2, KIF14, ILK, KCNMA1, PDK4, PRSS8, TRAF3IP2, BUB1B, WASHC5, THBS2, ANPEP, SKP2, MYLK, MYH11, SOCS2, KIF20A, CLIC4, MKI67, SELE, LBH, ZWILCH, PTGER3, MCM10, CAV2, FAM13C, APOBEC3B, CCN1, HES6, STMN1, SOCS3, WRAP73, MED4, USP22, H2BC8, ACKR1, DYM, TAF2, CEP135, TIMP3, GLB1L3, ZNF706, SLC2A14, AP1S2, MOXD1, AFF3, CENPU, GTPBP2, NDC1, LGALS3, RLN1, NCAPG, MCM2, PLK1, PLK4, CALD1, CELSR3, CCNA2, RUVBL1, CDKN3, TUBA1B, CASP2, CA9, CTSH, DLGAP1, KPNA2, CDC42EP3, SRGAP2, ALAS1, PLOD2, PARP2, PROK1, BIRC2, CENPM, CCNE2, KIF4A, SPARC, PPP1R15A, CCNB1, SNAI2, CCND1, MCL1, NAV1, PALLD, TPM1, MECP2, MT2A, NDE1, ECT2, MAD2L1, SPP1, TTK, HMMR, HOXC6, CRYAB, H4C3, H1-2, EGR2, LMOD1, NEXN, GSTM2, EXOSC10, TYMS, PAK1IP1, TGFBR3, CCNF, MAPK9, ZNF367, KIF2C, DTL, WNT2, MARCHF5, UBN1, PLP2, MAPKAPK3

Column: 10020_2024_789_MOESM2_ESM.xls-Table_S17-Unnamed_2
Genes (1212): PIP4P1, POLR2J, GAS6, SGK2, ZNF346, H2BC14, EPSTI1, VCAN, COPS3, CENPF, ZNF646, C7, JOSD2, C1orf35, GLB1L2, NMNAT3, ZNF282, SMAD4, ANO3, FAM114A2, TNFRSF12A, TBC1D9B, ZNF497, INHBA, SMPDL3A, HSPA5, PRKCD, PIP, GNPDA2, WEE1, PHRF1, AP5Z1, LEMD2, TRIM41, CDK7, FBXO33, ZNF513, WIZ, PCNX3, RRAD, ELK3, MNX1, IFI6, RGS16, H2BC5, PHYHD1, NHSL1, TMPRSS4, RSPO2, MAP3K10, GABRG3, CDCA2, KIF3C, NSD2, TMEM8B, MYRF, SLC29A2, NUDT10, PCNT, PCYOX1, KEL, TP53BP2, ASTN2, CRACDL, CCDC24, ARL8A, TCF20, SAMD9, SDC1, ZFP36L1, NCAPD2, HOXB7, BGN, SLC30A4, VPS72, PLK1, E2F2, ATP5PB, GTSE1, FCRL6, TEDC1, CHST15, H1-4, TRAF2, COLGALT1, GDPD3, SV2C, CDNF, RNF180, PSMG3, RASSF5, QPRT, EZH2, AKAP7, ZNHIT1, PTPN12, ARRDC2, CDK16, MECOM, LRWD1, OTUD5, PIP5K1A, RAD21, MAPK8IP3, COL8A2, VIL1, RHOF, PKD1, KCNAB2, PSMC3IP, TAFA2, SH3GL1, XRCC2, A2ML1, MCM6, ZNF256, SPINDOC, COL8A1, GPR141, PYGO2, TXNDC16, C5orf24, BCL2L1, KDM5B, H2BC11, IGF1, H3C10, MAB21L4, FKBP10, RBSN, LRRC20, ACTR2, SPPL2B, MARK4, ANKRD13A, PRKRIP1, ANKIB1, TMEM115, SUN1, CTNNBL1, LBH, REEP4, EME1, WASF1, MAGIX, ADAMTS6, CDCA5, ZNF777, ALG5, SNAP23, HOOK1, RSBN1L, UCKL1, KRABD3, ZNF518B, NOX4, HTR7, GRB10, LIG1, IFI44, REPS2, NDE1, CDKN3, SNX29, STAM2, DNMT1, SRPK1, KIF2C, TPX2, FAH, PRR11, CCNE2, RBM28, HSF2BP, P2RY11, SDC4, SEMA5A, NFATC2, OSBPL10, SLC2A12, KCTD13, HDAC9, MRM2, CPNE1, ATP5F1A, SMARCA4, NAGK, RDH11, CP, SCAF4, TMEM132A, BMF, SLFN11, FMO5, CAPN12, NOXA1, ZNF668, NUP62, GATAD1, TRAIP, PTPDC1, FBF1, SCN8A, PLCB3, E2F7, CLSTN3, CENPE, ZKSCAN3, PHF6, ZNF251, CD86, PLEKHA8, ZNF213, OPLAH, NAAA, FEN1, VCAM1, MAP4K2, HEBP1, ABTB3, PLCG1, GNAS, CRIP2, OPTN, YEATS2, IPO9, SCAMP1, PRC1, HSD17B2, TMPRSS13, KIF15, RASSF1, PDE4DIP, STX2, VSIG10L2, JADE2, DNASE2, CHRM1, POM121C, MBD6, CAPN10, SPCS3, PEX26, CCDC124, GREM1, ATP5F1C, MAP4K4, EXO1, FCGR2B, MTG2, H2AC14, MAPK14, AMIGO1, REXO4, DUSP4, NOD1, DPF2, POLG, UBAP2L, SEMA3C, ILF3, HNRNPU, B3GALT5, SLC12A9, JRK, GIGYF1, ERN2, SCNN1A, TTC21A, KIF11, SNRNP35, OASL, C1QTNF6, DERL1, IQGAP3, CHD8, FRY, WDHD1, NPRL3, ZNF398, KLHL31, RAD54L, MCM8, SERTM2, COL10A1, PPP1R37, ELOVL7, ADCY9, TEX22, PCK2, RENBP, PRPF3, PATL1, HERPUD2, TACR1, CDC20, ABCA10, C2orf68, METTL22, PEMT, ADPRS, KCNK17, APBA3, MED14, PM20D2, SPSB2, NFKBIB, ALDH6A1, MCM2, TBC1D31, ZNF707, CCNO, PDE4D, PIGQ, FOLH1, AVL9, TRIM36, ROS1, ACP3, DRAP1, CCDC186, XRCC1, PRKAG2, RECQL4, TOM1L1, RBL1, ZNF324, GAS2L3, NUDT12, CSF2RB, TMPO, OAS3, FBN2, HPS3, TJAP1, ODF2, P3H4, FAM168A, SGPP2, LAPTM4B, XXYLT1, RUBCN, FAR2, SPR, TCOF1, ZGPAT, SGO1, MARK2, THBS3, HNRNPUL1, DCXR, NEO1, SRPK3, USF2, RAB27B, RAC1, PLCE1, KIF26B, GRAMD1A, BTN2A2, MSL2, ERP27, RAB8A, ZMYND19, FTH1, NOL6, MSL1, STK38, ATE1, HASPIN, SP1, TCEA2, CASP2, TRAPPC9, MT1M, UBN1, RALY, INO80C, OR51C1, CEP72, HARS1, CDKN2A, VDR, IFI27, GJB1, SQLE, ESPN, YJU2B, CMTR1, CENPU, C1QBP, CCDC107, FAF2, COL1A1, BCOR, DDOST, ADAR, THBS2, H2BC9, UGT1A7, SERPINB6, POF1B, UBAC1, CAB39L, SRPK2, CHAF1A, PIAS3, PARP1, MUC5B, GIT2, SMPD3, GMEB2, SHFL, NEDD4L, PABPN1, CTHRC1, FAM111A, PABPC5, ZSCAN21, MAP1LC3A, VKORC1, H2AC11, ARHGAP6, KLK4, RAE1, PGR, SPRED2, NRP2, MAD1L1, CDK5RAP1, SH2B3, MUC13, SLC27A2, BTN3A1, CCDC92, CHRAC1, NRXN3, KIFC2, TBC1D10B, COMMD7, RCN3, GPRASP2, SIX5, ADH5, INTS1, MCM7, GPRC5A, KIF4B, H4C9, SUV39H1, ZBTB7A, ACTN4, RBM12B, LURAP1L, NUDT15, AGL, UBE3B, ZNF768, RGS9, WDR62, PIEZO1, SPC24, NR1H2, H3C7, TMX3, COX17, H2AC13, SEMA4F, TIMM21, ARG2, XPNPEP3, NUBP2, HLF, PLCH1, SCP2, OSBPL11, RALGPS1, SPSB3, OR51E2, ECEL1, ARHGAP11A, ZNF367, MRPL55, KLHDC7B, RACGAP1, KIF4A, MMP26, HGD, AEBP2, HAX1, MESP1, CCNYL1, IFT56, EIF1AD, ACOX1, TTYH3, BCL9L, SPARC, MTMR14, CDV3, TSPAN9, LRRC31, FAM193A, SLC30A2, CCNH, ELN, POLR1A, CHEK1, FGD3, ITGB1BP1, PBX4, GARS1, SCNM1, ARMC10, LMNB2, PDPN, MAGEB17, ZNF30, TFAP2C, GLUD2, CEP135, STC2, VGLL4, KDM2A, CEACAM5, DUSP15, DNAJC30, SACK1D, H2AC12, H1-5, HNRNPA2B1, DDX60, CTSZ, FGD1, CIP2A, DYM, MED22, DCAF15, ATXN7, ACSL3, DBNDD1, H2AC8, IQCE, CDC45, RAB6B, ALDH9A1, KLF13, YIPF1, BRPF1, LDLRAD3, SLC25A20, DNAJC3, CHAC2, ZMIZ2, GREB1, KRIT1, AFF3, SP110, ARHGEF5, HNRNPL, GSDMD, SLC12A1, CAPN13, SERTAD2, SMC1A, PDAP1, CCDC178, PARP14, TMEM184B, TOP2A, BRD9, NEIL3, ZNF500, KNL1, INAFM2, CFAP20DC, RMI2, C19orf53, PLA2G4F, CPSF4, GMPS, MCM3, ARMC9, SFRP2, FBXL6, JKAMP, CAMK1, ZSCAN9, ZKSCAN4, BAZ2A, DIS3L2, C19orf47, SEPTIN8, NBEAL2, MORN3, PLOD3, LMBR1L, NSUN6, PACS1, ZDHHC18, ANLN, MYPOP, LOC102723407, ZBTB43, CCNB2, CHLSN, KRT19, CLDN4, PLEKHO2, MED24, PRCC, CLIP2, MSANTD2, IFI44L, ELF4, UBE3C, PELI1, DIMT1, PLAU, RAB12, RCE1, TSPAN1, CDKN2B, GTF3C5, ZFP62, PARD6G, CDT1, KRT80, BAHD1, ADAMTS16, TAF6, KLK3, EPHB4, KIF24, MYBL2, GLTP, FES, ZNRD2, RASSF3, SLC16A3, HDAC7, TRIM14, SMURF1, CDC37L1, GNPTAB, PAGE4, H2AC15, ZNF787, AKT2, MMP11, TRIM17, FAM47E, PLEKHG6, SAXO4, CIT, PLPP6, CLEC16A, SMYD5, SLC39A6, SH3KBP1, PPP4C, WNK1, H2BC6, ZNF696, PLEKHH3, LCN2, FANCA, CEP164, TMEM158, KIT, CEP55, KLK2, MELK, CACNB3, BUD23, CCNF, PPM1L, ADAMTS2, SYT4, ZNF695, ANKLE2, CLSPN, PDZRN4, TMSB10, H2AC16, DIDO1, SCN7A, STK36, STMN2, MEX3A, MLXIP, HELLS, CRACD, FKBP9, CIITA, SMKR1, GAL3ST4, ZNF704, H2BC4, ATAD5, TNPO2, ASB6, ATG16L2, KBTBD2, GEMIN7, TULP3, ZSWIM8, PSME2, ALDH1A2, PADI2, CCP110, BANP, ZXDC, OGN, TMEM65, ADCK5, HILPDA, SF3B2, CCDC125, SLC26A6, TICRR, LYSET, ENDOD1, PABPC1, FAM13C, PLEKHA5, AKR1C3, DHX58, MINDY3, TLR6, ATAD3A, ANKRD45, POLA2, MTA1, TBL3, MOAP1, LGALS4, EDNRB, SKP2, HOXB5, C1orf159, ZSWIM4, PAK1, CHTF18, ATG7, CENPL, LARP1, TMEM256, RUNX1, BCL7C, NCOA7, E2F8, ZNF511, TRIM69, CDCA7, NCAPG2, OAS1, GPR35, CTSA, MRGBP, DMWD, SPPL3, TRIP12, PLK4, LIFR, JPH4, ACADSB, ZNRF2, NINL, DSEL, SRD5A2, BAP1, FBXO25, RABL6, LY86, PCCA, FOXM1, ATAD3C, HERC6, WASF3, PLXNA3, LIMD2, DDIAS, NEK11, CAPS, CYP39A1, HTR1F, YOD1, RMND5B, RELA, TMEM184A, CASP10, TAGLN2, GTF2IRD1, IL32, TAF11, MAN2A2, MAPK3, MYZAP, SLC7A5, CEP250, MKI67, IGSF9, TRAF3, SLC7A1, ZNF335, CACTIN, B4GALT5, TRERF1, CCNA2, AKAP6, ZNF212, CKS1B, NKIRAS2, RBM10, MIDN, E2F1, UNC5D, B4GALNT3, LPIN3, SAFB, CENPI, HIP1R, DSN1, RBCK1, TCHP, SETD5, MTBP, WBP11, ORAI2, FSCB, ITGA11, DDX41, NEMP1, DVL3, NRF1, DYNC2I1, TBCC, MRPS31, ALDH1A3, SLC23A3, METTL21A, CUX1, CDK18, GTF2I, PPP6R1, ZSCAN29, S100A11, RAB33B, CFL1, MGRN1, SIN3B, PARPBP, FBXL19, CNOT3, ELP2, CEP170B, TNFSF13B, HDDC2, RBBP8NL, CDH24, MED12, ZNF12, RAB43, AMIGO2, MCU, CCDC110, MUS81, PLEKHA7, FANCC, TRIM46, ENTPD5, SYK, CCNG1, PLEKHH1, TNNT3, C11orf24, BMP2K, SPOP, IL4I1, ATF7IP, H2AC4, STX1A, KLHL35, RASAL3, EPHB2, SREK1IP1, CHPF2, NELFB, GPR37, SEC13, TMEM127, COL3A1, TOP3A, TWIST1, HOXB6, SIVA1, ARID1A, ISYNA1, NOCT, SULF1, PTK2, INPP4A, CREBBP, WHRN, TGIF2, CDC37, TMEM43, CDKL5, STOX1, KNOP1, TIPIN, FASTK, ARHGAP39, FBXO45, OAS2, DNAJC13, H2AC21, TPD52L2, NCK2, RBL2, OLR1, H3C11, GTPBP3, ANTXR1, SNX8, WRAP73, SSH1, SUGP1, BCAT2, GTPBP2, WNT7B, THYN1, GNA12, WIPI2, PLEKHH2, THOC6, HIP1, ZSCAN25, MMP28, CHRNA2, C2CD3, BUB1B, PRKCSH, USP42, NUDT1, CYTH3, TFAP2A, ZFPM1, TLNRD1, RHOH, H2BC13, TXNL1, MICU2, BRF1, CHAF1B, OIP5, EPHX2, ATP1B1, TMEFF2, RAD23A, MED25, ABTB2, GCC2, ZNF217, ZKSCAN5, PDHB, RNASEH2A, CISH, RRAGC, WDR90, KNTC1, MGAT4B, DGKQ, CKAP2L, ARHGAP17, ABCD1, TACC3, TIMP1, DNAJB6, AKT1, MT1H, ALDH3A2, PAX5, ADAP2, ZBTB11, CHD4, GET4, SLC35H1, ZNF584, RIC8A, DLD, KIAA1549L, CPE, JMJD8, CRTC3, ZNF579, EPPK1, RFC5, IRF7, CDON, KHDC4, ABCA5, HPSE2, PARP10, DDIT4, ITPKC, LSM14B, SPAG5, SLC37A3, CDH3, AMER1, UNC93B1, HSPA6, FBXL12, LRMDA, EGLN3, ZNF324B, GATAD2B, ABCF2, PLXNB1, HMCES, ACADM, MAPKAPK2, MAP1S, WIPF3, CHMP5, INPP5E, AEBP1, ADM, TMEM59, PRKACA, MCM5, SLC17A4, EIF3A, H1-10, ORMDL3, ZNF337, ARHGEF1, OVOL1, TYK2, RSAD2, ADI1, HUNK, IGBP1, LDLRAD4, RIC3, ACKR2, H2BC17, DDX39A, SUPT5H, DRC10, FAM193B, IFNAR2, ZBTB16, ERV3-1, SUCLG1, FCGR2A, CALML4, DPP4, ACSM5, EYA2, HJURP, SLC24A3, RNF40, ITGAM, NFATC2IP, ADGRL2, SH2B1, ACYP1, FIRRM, NOP9, POLQ, ECT2, LRCH4, H1-3, MORC2, HELZ2, VASN, SLC45A3, CCDC142, CC2D1A, ZFC3H1, ANKMY1, POLD3, TNPO3, SMC5, BHLHE40, CCDC191, IQCC, TEX15, KIF14, NAA40, KMT5C, SCRIB, DTL, MDK, BRCA1, DPP9, SAMD9L, CRYL1, H2BC10, PRKCI, TOPBP1, DHTKD1, GINS4, TSC22D2, PTRHD1, CARM1, DDX23, SEMA4D, HS1BP3, SMC4, MAFG, IL2RA, MXRA8, LTBP1, ZBTB5, VHL, HCN3, TONSL, CTH, IFIT3, C15orf40, HDGFL2, ZNF263, NUSAP1, SCFD1, ATL1, ZNF530, H3C8, CDR2, H2BC3, SKAP1, RAD51AP1, ENTREP1, ZNF394, MUC1, ALG6, SKIC3, FRMD5, UBXN11, FZR1, NCOA3, CLK2, DBNL, DYNC2I2, OGFR, GSK3B, UBE2T, DAPK3, SCAP, CEP131, ANKRD50, ARHGDIG, RBM15, CSTPP1, CDH17, SLC35D4, PRR4, AP5B1, WDR83, HAPSTR1, NPY, ZNF250, TFE3, IFIH1, PDE3A, SHARPIN, IPO7, ATAD3B, L3MBTL1, APOH, NUF2, CCDC71L, DHX34, TYMS, DNASE1, GATAD2A, SBK1, APOF, TRPM8, OCLN, RASA2, ZNFX1, CTSW, PBK, ERBIN, ABHD15, CRYBA2, ATP1A2, KCTD5, ARFGAP1, PTBP1, CAPN6, RFC2, FAP, FCGR2C, AKAP8L, GABARAPL2, MED13L, PRR16, COG6, CAPN2, AGRN, FANCI, TRPC4, KIF23, ASPM, AP4M1, KGD4, CECR2
